Paper: PMC8361841
Gene lists read by software from the paper's tables and supplementary files (Rummagene). Names were converted to human gene symbols, whatever the organism studied; row order is not kept.

Column: fphar-12-711763.nxml--Gene
Caption: Total RNA from mouse livers and HepG**2**  Sequences of the human primers used in real time PCRβ-ACTINSCD1CYP7A1SREBP-1cFASABCA1ABCG1LXR a
Genes (5): FAS, SCD, CYP7A1, ABCA1, ABCG1
